Paper: PMC10626003
Gene lists read by software from the paper's tables and supplementary files (Rummagene). Names were converted to human gene symbols, whatever the organism studied; row order is not kept.

Column: HSR2-6-e1686-s001.docx-2-Genes
Caption: which contained SARS‐CoV‐2 infected human peripheral neurons with uninfected controls. Supporting Information S1: Table **S1–S3**  Supporting information  Click here for additional data file
Genes (7): HTR1E IMPG1 LIAS MPG PPP1R17 S100A4 SLC6A12
